Paper: PMC10705290
Source: Rummagene, which extracts columns of genes from supplementary tables. Genes are given as human symbols even where the study used another organism, and not in the table's order.

Column: nihpp-2023.11.27.568927v1.nxml--Well_position
Caption: Label loadings into probe plate.The number of slides and multiplexing scheme chosen will dictate the number of single cells prepared in one experiment. If less than 4 slides are to be processed in a plexDIA experiment, only load wells correlating to the number of slides processedG1G2G3G4G5G6G7G8G9G10G11G12G13G14
Genes (8): WHR1 C6orf47 MSH5 BAG6 PRB3 GPANK1 CLIC1 PPT2
